Source: Rummagene, which extracts columns of genes from supplementary tables. Genes are given as human symbols even where the study used another organism, and not in the table's order.

Genes (58): FLNC PIK3R1 IL1A CDKN1A COL6A1 PGR ESR1 PTK2 PIK3CB COL5A2 GPX3 CXCL3 MET FAS MYL9 PIK3R3 CCND1 THBS1 IL16 IGFBP1 CXCL2 FOXO3 CCL2 CCL20 ITGA11 PIK3CA GAPDH LAMC3 MYLK COL6A2 THBS2 CSF3 COL1A1 MAOA PTGS2 LAMA2 IL15 MAPK9 COL1A2 ITGA5 NFKB1 SPP1 ESR2 CSF1 CTNNB1 GPX1 PAEP NFKB2 VEGFA JUN FN1 PDGFD FOXO1 AKT3 TNF IL1B MUC1 ITGA1
Column: CPR-58-e13780-s009.xls-Sheet1-Primer_sequences_used_for_quantitative_real-time_PCR_analysis

Genes (695): LGR5 CXCL16 CD3G TK1 BTG2 FOS CNGA3 GDF15 SVOPL DAPK1 MAP3K8 INSYN2A SMIM24 SNX10 CDA PRIMA1 CBR3 TLR8 ARHGAP29 SLAMF1 SERPINB7 FILIP1L SYTL5 ADAMTS4 RASSF4 OLR1 EPHA2 TAP2 PAPLN SOCS3 IRS1 TENM2 MXD1 ITPKA HAP1 SFRP2 FGF18 PCDHA1 S100P PRKCQ ATG9B PLEKHG7 GAS1 JUNB EDNRB ABLIM1 TTC39B B3GAT1 SMPDL3A C1orf116 SLC1A3 LIPC IGFBP3 MALL KCTD14 ANKRD22 MICU3 TNFRSF11B TBXAS1 TIMP3 MAFF NUAK2 FTCD ANOS1 MUC4 NR4A3 TRAPPC10 EGR1 TBC1D8 C7orf78 NPR1 SLC40A1 AHNAK2 BCL2A1 BMP3 ADM2 PIP5KL1 RNF133 EGR2 PCSK6 NANOS3 BAIAP3 SLC2A3 SLC15A4 PLD1 PWWP3B AFMID CD55 HES1 PRSS22 FGFR4 ABCA8 DOCK8 COL17A1 CCL4L2 TMPRSS3 SLCO4A1 MCU PSG9 KCNJ16 NDUFV2 GLIS1 KRT16 TAGLN CHIA FAM3B LIMS3 VEGFA MAP3K5 NME4 CYP3A5 LRRK2 GABARAPL1 PRLR EPS8L3 SLC44A4 GREM2 H4C5 CD200R1 B3GALNT2 ELP3 ELL2 FYB1 CD40LG EGR4 PLA1A CSF2RA IL1A HSPA1B RUNX1 ITGB3 P2RY1 CHRNA6 TGFB2 ACADSB SPIRE1 PPP1R15A VCAN ZDBF2 ARHGDIG SGIP1 ZNF589 CCDC60 CENPX TACSTD2 KIAA1217 CPNE4 CFTR LBP PPARGC1A CHRDL1 CENPM LRCOL1 CACNG7 G0S2 IDH1 RSPO3 ANGPTL3 ABCC3 RNF186 RND3 PDE4C ARHGEF38 SPC24 FHIP1A CYP24A1 LRRN4CL SINHCAF IL6 CNN1 SOX4 RARRES1 CLDN4 ETS1 PFKFB3 TCIM KHDRBS3 ZFP36L1 VGLL3 C5AR1 KLHL6 USP31 CCL24 SMAGP ADGRF1 SLC15A1 PLK3 SLC25A1 PARD6B THRB G6PC1 TNFSF9 AOX1 GNG4 GPR137B LEMD1 INHBA ZBTB21 TMC5 GDA ETV1 RRAD NPAS2 FOXP1 ARID5B TCF23 ADRA2B TP53INP2 PRR15L FSTL3 LYPD3 CFAP58 CRYGN FGL2 NKPD1 H2BC8 PREX2 MS4A1 GPX3 GADD45B YBX2 GPR183 MCL1 WNT7A CCDC183 SIGLEC15 GATD3 NALF2 PAQR4 MAPK6 SESTD1 MITF CLCF1 FGF22 EFHD1 PROM1 GLA CRACR2B ABCA9 HKDC1 COMP NCMAP ARC NDUFA7 LOC102724428 PTGER4 CHST11 ADGRL2 KCNG1 MACC1 ARRDC3 CTTNBP2NL FNDC1 P2RY10 CCN2 SERPINA4 SLC1A1 SHPRH FOSL1 PLAGL1 SLC7A2 SPOCK1 CD226 DUSP10 BCL2L11 PMAIP1 NABP1 CD5 KCND2 CSRP2 BHLHE40 KIAA2012 CRISPLD2 THBD EDN1 F3 ANKUB1 TMEM252 TRPC5OS GRIN1 EDN2 CNGB3 SLC38A1 TOB1 GPR160 NBEAL1 NFKBIZ EGR3 SHISAL1 LRRC4 LUM RHPN2 MYOM3 LBH CXCL2 DEPTOR CSMD3 ETS2 CDYL2 GNG11 ATP6V0E2 CPEB4 ERP27 PROX1 MTARC1 BCL6 ANKRD36C GARIN5A NRG1 WEE1 CYP27C1 SOCS1 CHST1 HBEGF KCNK3 JCHAIN SOWAHC TC2N DDX52 BMP2 NLRP3 MFAP5 CFAP61 TCN1 CNTN4 ERFE SPOCK3 EIF4E3 U2AF1 CCNL1 ELF3 CDH6 DOCK10 SORCS3 NCOA7 RNF217 PPP1R14C AKR1C2 FPR3 EIF4A1 BRME1 NRGN NMBR SHH RDH10 TNFAIP2 PLA2G4E MSLN RGS20 TRAT1 SLC35G2 PRDM1 TRIB1 NFAT5 NUDT8 PROS1 CHST9 ILK LAMB3 CATSPERB GABRA2 PCDHB12 HTR2B TCEA3 TSPAN8 GRIA3 RAPH1 VAV3 WNT10A DPP4 SOX7 DLG2 RAPGEF5 PCK1 PXMP4 PSRC1 CEMIP BCL11B SLIT2 ZNF483 RBBP8NL PCDHGA11 ZNF831 DUSP8 EPAS1 IL1B INSRR TMOD1 ID4 RND1 AMIGO2 CHD9NB NTRK2 CCR4 KRT7 SULF1 IGF2BP2 ITK CDKN1A SAPCD2 GALNT15 DUSP1 FOXQ1 LRP4 GEM GRAMD2B C12orf75 PCDH17 FOSB SYCE1L SPRY1 IER3 SGSM1 EFNA1 SORBS1 PHACTR3 SDCBP2 CSMD1 STK26 ZNF460 JUN CYSRT1 SLC6A20 SLC39A2 HPSE C2CD4A PHYHIPL ATF3 INKA1 RGPD3 RGS1 SULT2B1 TACR2 COL4A4 MANSC4 HBA1 BLACAT1 GLDN C11orf65 PGM2L1 PLXNA4 ADAM19 KCNK13 MST1R IGFBP1 THEM4 CCN1 NRARP FHOD3 LRCH2 RETREG1 ANO3 FGFBP1 CXCL3 FAM124B ART3 ADAMDEC1 CKB TNFAIP3 NR4A1 MISP PHLDA2 MMP12 LASP1NB ESR2 ZC3H12A FILIP1 SERPINB3 FCRL2 MYLK3 ATP8A2 MMP10 HAVCR1 DUSP2 ADRA2A KREMEN2 SKIL RIMKLA ANXA4 BICD1 ITGA3 CYP2J2 CD1A NDNF OSM ZBTB20 C8orf34 C15orf62 PCDHGA3 CDKN2B GRAMD2A MMP7 COL8A1 TSPAN15 ABCA13 CXCL14 NID2 CCN4 FAM167A DNER IL7R SPATC1L C13orf46 AKR1B10 TMEM71 FOSL2 LURAP1L SPATA6L PRRG1 SPATA31E1 TRIM55 PTPRT CLIP4 THEMIS HPCAL4 ICOS TUBA4A SDS PIK3IP1 ADM RFLNB SYDE2 PHLDB2 FGG FAM3C RCAN1 ZFP36 GPRC5A BMP6 AMOTL2 CD80 SH2D1A CHST15 MAFK BCL2L10 MYO3B INAVA GPRC5C CREB3L1 ARG2 LCN2 EREG KRT80 SLC7A1 ITGA2 BDKRB2 PDE4B TEX101 TGFA CRTAM JUND GATA6 HBB MYLK SYNE1 FCRL3 RHOB BPI ANKRD44 PTPRE NRP2 ARAP2 ATP10A FCRL1 BACH2 TMEM92 SLC6A14 DNAJC6 DCT MS4A8 SMIM31 TMPRSS13 CDH3 CXCL8 CLEC5A ABCA1 CCDC148 MUC13 CKLF DEPP1 HS3ST3A1 MUC20 SEMA7A PCDHAC1 HSPA1A GNMT CYTIP LRRC70 CTLA4 PAEP CXCL1 ARHGEF10 SNTG2 TFEC C3 SNX29 TMC7 HRNR ATP6V1A THSD7A SLC26A9 GRAMD1C FAS CHL1 FABP4 TAGAP SLC60A1 SLC2A13 ELOVL7 RAC3 CD28 GAST CST6 PCDHAC2 IDO2 CDK17 NPAS4 CACNA1C SYNE2 LIF GABRE CD69 H2BC21 SERPINB8 IRF4 CDT1 KCNK1 ITGB6 AOC1 PLXNC1 ERN1 SIRPG RELL1 ESRRG NLRP5 ENDOG KCTD12 THBS1 MNMIP1 SLC18A2 CLEC7A PAPSS2 C11orf96 SCIN SLC6A12 SIK1 KLF6 GADD45A SLC16A6 TRNP1 DUSP5 GYS2 MFSD6L MET LIX1 MEGF6 IRAK2 PLA2G4D CAV2 PPFIA2 LRATD2 TNS4 PTPRR PIM1 WNK4 RGS2 EPYC SLC16A7 SLC7A4 CAPN13 SOX6 REL PAGE1 KYAT1 RNF152 ANO7 EMID1 SYT2 GGTA1 GNG2 ASAP2 HAS3 TMEM45B DHRS3 IER2 ADAMTS8 TMEM210 RIMKLB ISM1 CLGN ADGRE2 CFAP54 ANKRD1 TNFSF15 FOXS1
Column: CPR-58-e13780-s003.xls-DEGs_in_pro-tis-DEGs_in_pro-tis

Genes (764): RAMP1 SPON2 DKK1 CES4A DKK3 MSANTD1 GPC6 ASPNAT SULF1 ADAMTS14 TEX11 ERG PROX1 TMEM178B GAS6 PDCD1LG2 BOC PPP2R2C MOGAT2 TENM4 ZCCHC12 SLC14A2 ANPEP TRABD2A TRAM1L1 ACP7 CADPS NTM HAND2 PRSS3 LEFTY2 CRACR2A CXCL10 LRP3 NBEA PRTFDC1 LPAR4 FMOD MAL SEMA5A FAP NHLH1 GPM6A MT1G DMGDH CASS4 NID1 GLYATL2 TOX2 SPOCK1 NUF2 NXF3 GSTA5 HES7 TM6SF1 ABCD2 IFFO1 ERAP2 IRAG1 HOXA10 FGF5 GLT1D1 ADAM12 HLA-DRB1 WNK4 CYP1A1 LMX1A MSRB3 CFH UBASH3A HLA-G TDO2 MT2A MYT1 PRR5-ARHGAP8 PDGFA SPARC KRT17 ABCC3 EPHX2 GPR85 ARHGAP6 PLEKHG4B CILP2 ZEB1 EPHB1 CLEC18A SFRP2 NTRK2 DSEL COL1A1 PABPC4L IGF2 PTGIR ERO1B CYS1 VSIG10L ADAMTS12 CCDC92B EMILIN1 TMEM273 ECM2 ADAM23 AKNAD1 GRIP2 PHGDH ST8SIA2 CSMD2 NRAP CD4 WFIKKN1 IL2RB TRPM8 CC2D2B FOXQ1 SLC7A9 PMAIP1 IFI27 DNAI7 AEBP1 GLI2 SLC38A5 MAPK12 SLC1A5 DDIT3 CNTN5 IDO2 RFX8 SLC16A6 WNT9A ANXA8 TBC1D3D CPED1 TREH PCK2 UGT2B17 GJA5 CCR1 PCDHB11 EML5 PTGDS FGF7 IL1A DNAAF8 AQP5 KLHDC8A COL10A1 TIE1 TUBB2A PTGES RBP4 ILDR2 RDM1 CCDC69 GUCY2F DUOX1 C1QTNF1 ZBTB7C RNF182 HAGHL CYP2B6 TACR1 RBP3 FLRT2 IL11 MMP20 OLFML1 TMEM158 SFRP1 PCDH9 PCDH18 DOCK11 TNFSF18 MAT1A CYP17A1 PTGER2 MMP1 NFASC PCBP3 MT1E HLA-DRA BRINP1 KCNE4 CROCC POU2F2 MMP28 DIO2 CRABP2 CRYAB SCARA3 TMEM190 HEPH SCN8A ANGPT2 THY1 FAIM2 LRRN2 FAM43B COL22A1 TSPEAR HGFAC MRO RAB3B MMP10 GDAP1 OTUD7A AK5 GALNT5 DEFB4A KIF26A HSD17B3 DENND2A CDH2 NKD1 PTPRD EFR3B ELOVL3 SLC1A2 WT1 MAPK15 PLAAT1 SOBP EIF4EBP1 TG PWWP3B LAMA2 SERPINE1 FNDC10 PNPLA5 RELL2 VSTM4 ALOX5AP H3C15 GNAZ CRB2 FILIP1L AKT3 ADRB2 SAMD11 PCDHB13 KCNQ3 PHEX OAS2 CCN6 TMEM204 DAGLA RIPPLY3 VSTM2L COL25A1 PRICKLE2 TRIM9 MAPK8IP2 MESP1 CEACAM6 FAM110B CCDC9B MEP1A IL20RB UST MYORG TBX15 NYAP2 ADAM19 LAMP5 NES LHFPL6 GPD1 STXBP5L LDB2 CYP4F3 C17orf107 CD55 SFRP4 SYNE1 COL3A1 HMOX1 CTH ADGRL4 ZEB2 THBS1 CD248 CD163L1 HAPSTR2 TRPV4 VTCN1 HPGD C3orf80 CAMK1D TRPC4 TUBB4A ALPK2 SERPINB5 EN2 S1PR3 CHST11 CREG2 ACADL NLRP1 SLC9A4 DOCK10 CCDC85A SELPLG ECM1 CTSF TPBGL BDNF RGS4 CACNA2D1 RAB33A ADGRF1 RPE65 BGN POSTN PLPP7 NAP1L3 RIMKLB NICOL1 SLC1A4 HLA-DRB5 MT1H BARX2 MFAP4 EREG CEACAM21 MAPK11 SLC3A2 LRRTM1 AQP2 TICAM2 LRRN1 CLU ERMN TMEM86A DYSF GPR61 DCLK1 PCDHGC3 ITPRID1 SALL4 GNG2 CYP46A1 SNX8 RTL5 LYZ BCAT1 SRPX CHGB MEF2C SLC7A2 SYTL5 NRIP3 SGIP1 DMBT1 SPARCL1 TFF1 UPK3B OSR2 GYPC TBX2 GLIPR2 UNC13A EYA4 ADAMTS2 FAM171B CDH13 CIMAP1B LGALS14 RGS16 CYP2U1 SNAI2 ADGRF5 SLC27A6 GALNT9 DIRAS3 USP2 CTXN1 APBA1 CPLX2 MTCL3 IRF8 KMO SLC2A3 CNTNAP2 EPHB6 SEMA3D NR2F1 GAD1 CORO2B TBX3 METRN SLC9A2 HLA-DQA1 ANXA6 CDH6 TLL2 PDGFRB BTNL9 GRIN3B FAM20A MMP16 OTULINL FHL1 PTPRR RGS5 CPXM1 PCDH17 JCAD IGFBP5 LAMP3 ALKAL2 VEGFA CACNA1H SCGB1A1 HS6ST2 DUOXA2 ST8SIA6 RETREG1 PIPOX ITGA11 CHAC1 GLDC ADAMTS18 SLC7A11 DPYSL3 ITIH2 FGF1 TMEM269 VGLL3 SH3BGR COL6A3 PCDH19 SPOCD1 RAB44 DCN RCSD1 ABCA8 UROC1 MYLK IGDCC4 ISLR EPHA10 NTF3 TGM3 ST8SIA4 PKD1L1 TRABD2B MYBPH MUC4 SLC16A2 KIAA1549L CEBPA DACT1 ITM2A PTGS2 PCSK6 ARHGAP22 ITPKA NHLRC4 GNAO1 SYCP3 PI3 SLC6A12 GABRA2 CTSE TUBA1A PRSS1 RHOJ EDNRA IFITM1 PPFIA4 NXPH3 CAMK1G CD163 HLA-DPA1 STRIT1 FAM124A PDGFRA KNDC1 TFPI SLC26A7 ONECUT2 GLT8D2 SLC24A4 ALDH1L2 PRRX1 DCLK2 ALDH1A2 SYTL2 SLC6A9 BMP6 FRMD6 RAB36 LCP2 PCDHGA1 SERPINB2 TGM7 KRT79 COL6A2 COL6A1 ATCAY FRMD5 L1CAM DISP3 EHD2 DOC2B NEIL3 TMEM236 NCAM1 STK32A SLC30A2 SERPINI1 COL15A1 PTGER4 SLC6A13 SELP CALCRL XG CLDN11 LINGO1 SLC7A5 NOS2 NCF4 ACVRL1 PCSK1N SLC22A16 ABCA9 PARD6A SLC16A9 IFI6 RGS2 COL16A1 SYT16 TRIB3 SERF1B OBP2A STK32B LTBP2 TRPC6 VWA5B1 TRPV2 DUOX2 ASNS RYR2 TPPP KRTAP2-3 SNTB1 CKM TP73 TRPC5OS MMP11 CCN5 MTHFD2 MKRN3 LAMC3 CRTAC1 HSPA12A LUM PTHLH PLCL1 IL19 SAA1 LOC102724560 IGSF9 PLA2G10 A2M SYCP1 FSCN1 GAB3 EPHA4 GATA3 ZNF365 MAP6 CAND2 GRIA3 SCN2A SAMD5 RTN4RL1 MRAP2 TCIM KISS1R OASL UBD CLEC11A DTNA RNASE10 NCKAP5 FLG SLC25A41 CLIC2 ALDH1A1 SLC25A18 SPP1 RASIP1 PTCHD4 AXL TENT5B PIEZO2 MT1M TMPRSS3 EBF1 KLRD1 SLCO2A1 SYDE1 MYL9 LFNG MYOZ1 C17orf114 TNFRSF13C FGL2 FLNC LIPH SYNPO2 SHISAL1 HOXB9 RBP7 NALF2 CSF2 RNF128 NAP1L2 MNX1 HMX2 GPR176 KRTDAP SPAG11B BMP4 PAMR1 SLCO3A1 BDKRB2 ULBP1 VGLL1 THBS2 CMTM2 NIBAN1 CACNG1 PLA2G7 HIC1 HPDL LOX ALDH1A3 WDFY4 NPL F2RL2 LEF1 RASSF2 FOXC1 CALD1 SULT4A1 FSTL4 ADCY1 ALOXE3 SEMA7A GARIN1A KCNA2 SYT1 HOXA2 KLF2 SVEP1 MIOX GUCY1A2 EPPK1 ABCA6 MAF C6orf15 ITGA1 MGAT5B WNT10A MOCOS TLR9 DOCK8 TMEM130 KIF17 ALPG DUOXA1 IGFBP7 HUNK PRR16 VWCE DPYSL2 CECR2 KBTBD8 SPOCK2 IL13RA2 LYNX1 RBPMS2 TESC ARHGEF6 IHH OLFM4 FBN1 PRMT8 CBS PPP1R16B HBEGF FN1 SPNS2 CLC RORB ADGRG2 SLC4A11 PLAAT5 STC2 DOK3 MMP2 MYBPC2 CXCL5 COX7A1 CAVIN1 SPTBN5 PNMA2 SELL COL5A1 ZNF488 CNRIP1 SLC47A2 PRRT3 MED12L COL5A2 RAB7B KCTD12 SRPX2 GPNMB TFAP2A FHOD3 CYSLTR2 MME CTSK SSC4D MCC HTR2B GFPT2 VWA3A CYGB ST8SIA5 FAM180A CATSPERE CYP4X1 RCOR2 PITX1 COL8A1 TFF2 MOV10L1 GFAP CHRNA1 ADM2 HAP1 LRP4 PCDHB9 RIMS1 SERPINE2 TPH2 RCAN2 LIX1 PCDHAC1 PTCH2 KIF5C C3orf70 MX2 KCNJ12 FAM222A MEX3B FAM78A ALPP COL5A3 SUSD5
Column: CPR-58-e13780-s003.xls-DEGs_in_pro-org-DEGs_in_pro-org

Genes (579): ISLR IRAK2 CES1 TPBGL CYTIP LCP2 ADAM19 STK31 NR2F1 TMOD2 IER3 FTCDNL1 GBP2 ACVRL1 NID1 LFNG WDR77 GAS6 CLSTN2 AR IFITM10 RMDN2 ADGRF3 SRPX2 SACK1F COL1A1 ALOX15B CLEC11A TBX3 MEF2C RFTN2 ABCC3 DPYSL3 DSEL KCTD17 EIF4EBP1 SYCE3 IL1B ATF3 RUBCNL TMEM204 POU6F1 LOC102723996 VASH1 RIPPLY3 CYGB PCSK1N HOXA9 MAPK12 FAM78A GRIA1 KLHDC8A PLEKHB1 ALPP ENTPD7 PDE4C CXCL2 VGF SNCA RASD2 JOSD2 SCGB2A2 MAFF PDZK1IP1 TLL2 SYNPO2 CYP26B1 CYS1 BMP6 OLFML3 THBS2 POLN CHRNA1 SUMO4 PANX2 ZNF385B GBP5 C1QTNF1 EFR3B ABCA9 PDGFRA PNMA3 CDC42EP1 KIAA1755 GPRASP1 DIRAS3 NECAB2 PCK2 NHSL2 SULT1E1 ADGRF5 ACAP3 NEXN HOXB9 THEMIS2 PLSCR4 KIF7 PCDHB14 MATN3 MMP12 ZNF547 IFFO1 RGS5 PDGFD EHD3 GRB7 HAP1 NLRP6 CYP7B1 NETO2 ULBP1 KDM8 IL20RB DENND2A SPRN TCEAL7 ABLIM2 ECM1 A2M VNN2 CAVIN2 AKT3 GADD45A KISS1R VMAC NTM THY1 ALOXE3 COL8A1 FRMD5 RDH5 CORO2B CHAC1 KCNAB1 BGN ADAMTS4 SPAG4 IL24 APLN CALHM5 YARS1 BMP4 SERP2 HERC6 COL5A1 TMEM64 TRAM1L1 PZP DYNLT4 ENO2 GDPD5 MYORG SYNE3 C6orf15 CXCL1 FAM124A F2 NES MOCOS PWWP3B ADAM33 COL6A1 C1orf216 PRDM16 IGDCC4 DBP PID1 SEMA5A ACR FHL1 APOBEC3D ANKRD1 CALD1 FOLH1 MARCHF4 PLPPR3 FCRL6 ZNF682 TP53I3 THBS1 MSRB3 STC2 IL1A FOXL2 CDH11 GPR176 ACTBL2 TP53I11 RHBDL1 SULF1 NFATC4 DKK3 SLC1A2 YBX2 FAP TRPV4 RNF128 ADAM23 DRD4 IL2RG UST SLC3A1 RASSF2 RHOV COL11A1 OLFML1 GNG2 FOXQ1 TMEM200A FAM13B SYNDIG1L AIFM3 TRABD2B LAPTM5 SATB2 BDNF ANOS1 WBP2NL ARHGAP22 RBP7 LEF1 IRF8 SVEP1 TMPRSS3 LAMP3 FOXL2NB SMCO2 C20orf203 C11orf96 IRAG1 HOXD8 CELA2B SRPX TXK ANPEP NDRG1 FLVCR2 PDLIM3 MMP2 FRMD6 WASF3 COLEC12 DDIT4 CLIC5 OR1J4 REN TIMP3 CHL1 EGR3 ALDH1A1 LPL DMGDH TRIB3 RCAN2 TMEM119 EXTL2 ITGA11 GREM1 ZNF385C OLFML2A MTG1 GJA4 TPTE2 MAPK11 CD55 TCIM FN1 G0S2 CCN1 CCR9 ACP7 SLC7A2 RUMY4 EMILIN1 GAS2L3 SLC7A11 EHD2 COL6A3 TNFRSF13C COL6A2 DKK1 MTHFD2 ST6GAL2 ALDH1L2 CACNA2D1 NAMPT SFRP1 LRP12 MICAL1 TCTA ALDOC DOCK11 MRAS MX2 CTH ANXA6 CALCRL MAN1A1 COL5A3 LHFPL6 GPR37 ZNF10 SLC9A2 CACNA1E TMEM225B COL5A2 TCF4 ENC1 MMP11 DNM1 PKIA CD274 TWIST2 GASK1B FJX1 SLC7A5 EBF1 MAMDC2 HSD17B3 NFIL3 SNTB1 RIMS4 IL6 SYT1 NEDD4 S100A14 APOL4 TIPE3 PIPOX EDN2 IHH ASNS GAS2 ZNF587B NXPE2 LRP4 ADGRG2 AKR1C3 MLXIPL RAB9B SAMD9L MRC2 INA CAVIN1 ZEB1 IL27RA RPE65 ABCA8 KLF9 KLK8 SUSD5 PLCH2 CTSK SLC38A5 SPOCD1 ALDH1A3 EGFL6 ADAMTS2 EPHB3 GDF15 ABAT TBX6 SERF1A PRIMA1 GLIPR2 PMAIP1 SYNPO DACT3 AVPR1B PTCHD4 PER2 PPP1R3C HMCN1 CCL20 PCDH19 MRGPRF LCN15 NKD1 GSTM3 SYDE1 TMEM158 EFNA1 SCGB1D2 SPAG11B SLC36A1 TNFRSF9 ILDR2 AKR1C1 HAL NDUFV2 FGF12 C5AR2 ADM2 PDPN HBEGF INHBB SLC25A45 PRRX1 TSPAN8 PLAT HIC1 EPHA10 UPP1 CDKN1C TGFBR3L CREG2 SLC1A5 SLC3A2 SAMD5 ANKRD18B PCDHB13 KRT23 MYCL UCHL1 CLGN CDH13 RUFY4 PRKAR1B HOXD10 HAPLN2 AADACL2 TNNT2 NIBAN1 RNF182 FSCN1 UGT1A6 ALKAL2 INHBE SCN7A CEBPG EPHX3 ADAMTS14 RIMS1 EDIL3 SCD5 FGF19 NPL ID3 MAOA FLG MAJIN F2RL2 SNAI2 MOXD1 COX6B2 ARK2C SPHK2 SCG3 CLDN11 AKR1C2 TTPAL ADAMTS12 SPOCK2 FGF14 GBP4 AVPI1 SERPINE2 TNNT1 TG PHGDH JAM3 GP6 KCNQ3 RCOR2 PCDHAC1 MOSPD1 SLCO4A1 PCDHA10 VGLL3 PC LBH ABLIM1 VEGFA CD38 DDIT3 IFI27 PREX1 STBD1 RET NUPR1 LSP1 IL17RD EPHX4 CCDC9B C2CD4B CBX4 IL7R NKD2 SLC35G2 ZCCHC12 CHAC2 GRIK2 DIRAS2 BEX1 FAM171B NANOS1 GDAP1 CRABP2 AARS1 MEX3B SPON2 TNFSF4 CCND1 NXPE3 NRAP MYL9 KLHDC7B ADAM28 CACNA1H RASGRF2 ZFP92 CADPS ROBO1 P2RX7 PCDHA6 OR2I1 FAM167A KRT31 NETO1 FOXD4 SERPINI1 TRPV2 SLC1A4 TNFSF9 AMACR LRRC37A3 CPED1 VASH2 CELF2 PAMR1 VWCE TMEM255A SCUBE3 KBTBD8 SLC4A3 PLEKHG4B CBS FGFR3 ALPG SPAG6 LOX FLNC GALNT5 PTGS1 ARG2 TXNRD1 KMO CCN5 AMPH RAB42 KIF21B ADAMTS7 POSTN TMEM150C ELOVL4 PRKAR2B SHMT2 ADORA1 DUSP5 ARID5A VWA5B2 DOK7 EEF1A2 PCDHB1 COL15A1 ARC SLC6A9 S1PR3 ASPNAT FGF1 LYNX1 HLA-DRB5 DEPDC7 SMIM3 S100P B3GALT1 NAP1L3 RASGRP1 BHLHE40
Column: CPR-58-e13780-s003.xls-DEGs_in_sec-org-DEGs_in_sec-org

Genes (106): SYNE1 TAGLN SPOCD1 CXCL5 GPC6 CASS4 SLC6A12 PTGES SELL RGS2 CCDC198 GNG2 FOSB KCTD12 WNT10A ADAM19 MUC4 SPOCK1 HLA-DQA1 SYNPO2 TRPC4 LRRN2 ECM2 MYLK CYP4F3 HLA-DPA1 GPNMB LIX1 CD163 FHOD3 DTNA ITPRID1 LEFTY2 SLC2A3 SYT1 CPED1 FILIP1L DOCK8 GUCY1A2 ADGRF1 PTGER4 HTR2B SULF1 PCDHGC3 VTCN1 MMP10 THBS2 EREG ADAMTS9 COL8A1 COL6A3 PROX1 ABCA8 PVRIG NRAP SEMA7A KIF5C GABRA2 PDCD1LG2 ANXA8 NTRK2 AHNAK2 EVC SGIP1 PDGFA ZNF365 RCSD1 MMP20 CHST11 TREH UROC1 ST8SIA4 PCDH17 LUM RELL1 PCDHB11 EGR3 USP2 PWWP3B CRB2 HMOX1 ABCA6 BCAT1 LIPH IDO2 FOXC1 CDH6 PTGIR GRIA3 ABCA9 TCN1 MT1H MMP2 PCDHAC1 DOCK10 ACER2 VGLL3 RPE65 BDKRB2 SYTL2 FGF7 SFRP2 FAM20A SYCP3 SPOCK2 THBS1
Column: CPR-58-e13780-s019.xls-122_up_common_genes-122_common_up-regulated_genes_between_endometrium_and_pro-org_in_the_advanced_age_group; CPR-58-e13780-s019.xls-122_up_common_genes-Unnamed_1

Genes (373): FHOD3 TMOD2 PDZRN3 CTSK ONECUT2 SPOCD1 CHGB CALD1 SULT4A1 GPNMB ERAP2 TRPC4 EN2 MYORG CORO2B SPOCK1 MMP1 CCDC198 THBS1 PRKAR1B CSMD2 PRRX1 CARD16 TDO2 CACNA1H PDGFRB NTM KLHDC8A MFAP4 MGAT5B C6orf15 EFNB2 EFR3B PKD1L1 RYR2 SPTBN5 TIE1 COX7A1 CACNA2D1 NR2F1 ZNF365 CPED1 ABCA6 KCNQ3 DKK1 FLNC RNF128 ASPNAT ANXA6 SLC9A4 MROH9 MYL9 GPD1 ACER2 SELP GDAP1 SYNPO2 SYDE1 RBM11 PVRIG L1CAM KLHL41 NRAP COL6A1 ADAM19 IFI6 KMO NES FSCN1 LTBP2 MAPK11 THBS2 EMILIN1 LFNG SLC16A2 PCDH18 GALNT5 HLA-DRB5 BMP4 SERPINI1 BDNF PRR16 ACAP3 RCAN2 SYT16 RFX8 SPOCK2 FGF1 EGR3 CYP46A1 FRMD5 MCC BCAT1 CHRNA1 KRTAP2-3 ABCA8 EIF5A2 PDGFRA GAS6 KBTBD8 TMEM158 TMEM178B FILIP1L WNT10A ARHGAP22 LAMP5 ILDR2 FAM78A PTCHD4 ADGRG2 SLC1A2 SATB2 ENC1 TUBA1A FGF7 VGLL1 ZEB1 SGIP1 DOCK11 GNG2 SRPX2 LEF1 VWA5B1 COL6A3 SVEP1 TCTA PRMT8 IL13RA2 VSTM4 EBF1 DIRAS3 ADGRF5 COL3A1 SYNPO SLC2A3 COL8A1 SPARCL1 VWA3A TMEM86A SLC16A9 SAMD9L NDP LAMC3 TRPV4 IRAG1 KIAA1549L SPON2 DTX1 FHL1 RPE65 ALDH1A3 MAPK12 DCN CDH13 ARHGEF6 FAM124A CDH6 GPM6A SH3TC2 MMP2 RNASE10 CAVIN1 NANOS1 ERMN ADAMTS18 NPL CNRIP1 LRP4 HEPH COL5A3 HS6ST2 FRMD6 NAP1L3 ROR2 HMCN1 CDH2 SERPINE1 SEMA5A SULF1 PCSK1N OTUD7A TENT5B ITGA1 TRPV2 CATSPERE PWWP3B LDB2 TLL2 RGS4 HPGD PTGDS CFH CALCRL CLEC11A TPH2 EPHA10 FN1 SHC3 STK32B IHH ACVRL1 VWF SYT1 ADAM28 CNTN5 CLDN11 RYR3 ZEB2 A2M PLSCR4 EDNRA SNX8 DSEL ITGA11 PCDHGC3 ADAMTS2 MYLK TBX2 AASS PRICKLE2 CHN1 CD248 SFRP1 MSRB3 HIC1 LRRN1 KIF26A PDCD1LG2 FNDC10 OTULINL RTL5 CRACR2A TG GLI2 ADAMTS14 ISLR CD163 HAND2 TNFSF18 TBX15 DCLK1 MEX3B ADAMTS12 CYP4X1 VWCE SUSD5 ECM1 WT1 CEACAM6 SLC26A1 CYP27B1 LRRTM1 FBN1 MMP20 COL5A1 BGN ALDH1A1 FAM171B CXCL5 IFFO1 KLF2 PIEZO2 TBX3 COL5A2 IGDCC4 ADCY1 FAM110B LYZ PCLO PLAAT1 NID1 PAMR1 MMP11 MMP16 PCDHAC1 PLEKHG4B SERPINE2 LUM PLEKHB1 THY1 SPAG11B SCD5 TMEM130 NPDC1 GLYATL2 UST SLC36A1 ITPRID1 RFTN2 DYSF RASSF2 ADAM23 CELF2 SERPINB2 SLC9A2 DKK3 DOCK10 RELL2 COL1A1 SERF1B GUCY1A2 CADPS FLG THSD1 LHFPL6 GPR176 SAMD5 NXF3 CLIC2 ABCA9 DENND2A PRR5-ARHGAP8 DACT1 TMEM204 EPHX2 VGLL3 SPARC CD4 LCP2 NKX3-1 ZCCHC12 PLA2G10 LINGO1 DCLK2 ST8SIA4 PCDHB13 EPPK1 GLT8D2 FAP AKT3 MAPK8IP1 ITM2A S1PR3 SNAI2 RORB PCDHB1 GPC6 MOGAT2 CDKN2A CYGB SLC47A2 TRAM1L1 CRB2 GYPC F2RL2 COL6A2 OLFML1 PCDH19 RGS5 PPP1R16B POSTN HGFAC CYP2U1 GLIPR2 HSD17B3 TUBB2A BOC MEF2C CCDC9B AEBP1 ANPEP C1QTNF1 AR IFI27 SRPX DPYSL3 CCR1 KCTD12 LYNX1 OAS2 COL15A1 NKD1 LAMA2
Column: CPR-58-e13780-s019.xls-419_up_common_genes-419_common_up-regulated_genes_between_pro-org_and_sec-org_in_the_advanced_age_group; CPR-58-e13780-s019.xls-419_up_common_genes-Unnamed_1

Genes (51): ABCA9 LUM SYNPO2 MYLK COL8A1 MMP20 THBS1 SULF1 PWWP3B GUCY1A2 SPOCK1 FGF7 EGR3 CXCL5 CRB2 FHOD3 ZNF365 KCTD12 GNG2 MMP2 BCAT1 CDH6 PCDHGC3 SPOCK2 ABCA8 SGIP1 DOCK10 ST8SIA4 CPED1 NRAP TRPC4 GPC6 ACER2 GPNMB ITPRID1 ABCA6 RPE65 COL6A3 CCDC198 PCDHAC1 PDCD1LG2 SLC2A3 WNT10A CD163 FILIP1L SPOCD1 THBS2 SYT1 ADAM19 VGLL3 PVRIG
Column: CPR-58-e13780-s019.xls-53_up_common_genes-53_common_up-regulated_genes_among_advanced_age_pro-tis_pro-org_and_sec-org; CPR-58-e13780-s019.xls-53_up_common_genes-Unnamed_1

Genes (67): GNG11 WEE1 VCAN CXCL1 IL1A TGFB2 MAP3K5 MUC4 SIK1 RRAD PIM1 GDF15 MCL1 TAGLN MYLK PROX1 ATF3 JUN DPP4 BHLHE40 PPARGC1A ARG2 LCN2 RASSF4 HSPA1A ETS2 LRRK2 RUNX1 IGFBP3 VEGFA BCL6 CD28 GNMT ZFP36 DUSP1 CDKN1A BCL11B EGR2 IGFBP1 BTG2 SOCS1 MMP7 THRB FOS IL6 TNFSF15 ILK CD40LG ENDOG FOXQ1 SOX4 MITF MCU ETS1 PAPSS2 CDKN2B ITGB3 EPAS1 CKB NUAK2 JUNB MET TLR8 CRISPLD2 DEPTOR FOXP1 SLC16A7
Column: CPR-58-e13780-s007.xls-68_SRGs_in_pro-tis-Cellular_senescence-associated_DEGs_SRGs_in_pro-tis

Genes (68): MMP7 BTG2 WEE1 CXCL1 RASSF4 MITF TGFB2 SLC16A7 CDKN1A ZFP36 JUN GDF15 SOD2 DEPTOR VCAN JUNB ETS2 TLR8 SOX4 NUAK2 IGFBP3 VEGFA ILK SOCS1 IL1A CRISPLD2 GNMT SIK1 CD40LG FOXP1 MUC4 MCL1 LCN2 MET EGR2 RRAD MYLK LRRK2 PAPSS2 PPARGC1A CD28 HSPA1A TAGLN BCL11B BHLHE40 CKB DPP4 DUSP1 TNFSF15 IL6 RUNX1 MAP3K5 PROX1 MCU PIM1 ITGB3 FOXQ1 THRB CDKN2B GNG11 BCL6 ENDOG EPAS1 ETS1 IGFBP1 ARG2 ATF3 FOS
Column: CPR-58-e13780-s007.xls-68_SRGs_in_pro-tis-Unnamed_1

Genes (39): PTGS2 PHGDH CBS SERPINE1 AXL CTH MME TRPM8 LOX IGFBP7 MYLK SFRP1 IGFBP5 SYT1 CLU FSCN1 MAPK12 KCNJ12 SPARC MUC4 MAF PITX1 FOXQ1 BMP4 KNDC1 MNX1 MT1G TBX2 MTHFD2 WT1 TBX3 VEGFA AKT3 IL1A PROX1 SERPINB2 DIRAS3 ZEB1 EIF4EBP1
Column: CPR-58-e13780-s007.xls-39_SRGs_in_pro-org-Cellular_senescence-associated_DEGs_SRGs_in_pro-org; CPR-58-e13780-s007.xls-39_SRGs_in_pro-org-Unnamed_1

Genes (41): IL6 MAPK12 DIRAS3 FOXQ1 ID1 TBX3 DDIT4 GDF15 ZEB1 EIF4EBP1 ALOX15B HOXA9 IL1A FGFR3 VEGFA CBS SYT1 AKT3 BHLHE40 NDRG1 ENTPD7 SFRP1 BMP4 IL24 ARG2 AR FSCN1 CXCL1 GRIK2 CEBPG LOX NAMPT CTH CCND1 ATF3 PHGDH TP53I3 NEDD4 MTHFD2 CDKN1C TWIST2
Column: CPR-58-e13780-s014.xls-SRGs_in_sec-org-Cellular_senescence-associated_DEGs_SRGs_in_sec-org

Genes (41): NDRG1 BMP4 FSCN1 SOD2 GDF15 BHLHE40 CTH NAMPT SYT1 VEGFA CXCL1 EIF4EBP1 TBX3 ARG2 TWIST2 ENTPD7 CEBPG DDIT4 ALOX15B AKT3 IL6 SFRP1 IL1A TP53I3 IL24 MTHFD2 DIRAS3 MAPK12 CBS NEDD4 FOXQ1 HOXA9 FGFR3 CDKN1C GRIK2 AR CCND1 PHGDH ATF3 ZEB1 LOX
Column: CPR-58-e13780-s014.xls-SRGs_in_sec-org-Unnamed_1

Paper: PMC11969247
